Paper: PMC6197807
Gene lists read by software from the paper's tables and supplementary files (Rummagene). Names were converted to human gene symbols, whatever the organism studied; row order is not kept.

Column: v1.xml-Table_1-class; v1.xml-Table_2-class; v1.xml-Table_3-class
Genes (11): CCR3, CXCR4, CXCR2, CCR2, CCR4, CCR8, CCR5, CCR6, CXCR5, ACKR3, CXCR3
